Paper: PMC7072053
Source: Rummagene, which extracts columns of genes from supplementary tables. Genes are given as human symbols even where the study used another organism, and not in the table's order.

Column: 11904_2020_Article_481.nxml--Factor
Caption: pathways that characterize tissue resident memory cells have been identified in murine experimental models [**1**]  Factors associated with TRM development and maintenance. Factors are listed by their order of appearance in the textCD103CD69KLF2S1PR1T-betEomesoderminHobitBlimp-1mTOR kinaseFABP4, FABP5Runx3P2RX7Bhlhe40
Genes (7): S1PR1, P2RX7, CD69, TBX21, ZNF683, ITGAE, KLF2
